Paper: PMC9345899
Gene lists read by software from the paper's tables and supplementary files (Rummagene). Names were converted to human gene symbols, whatever the organism studied; row order is not kept.

Column: 41467_2022_31750_MOESM8_ESM.xlsx-Figure_4D-Gene
Genes (9): CD70 CHI3L1 CLEC7A FXYD2 FXYD3 IL4I1 MARCO SPIB TNFRSF9

Column: 41467_2022_31750_MOESM8_ESM.xlsx-Figure_4E-mTEClo; 41467_2022_31750_MOESM8_ESM.xlsx-Figure_4E-Unnamed_1
Genes (255): ABI2 ABLIM1 ABRA ACP7 ACTA1 ACTB ACTC1 ACTN2 ADAM11 AHI1 AHSP AKNAD1 AMPD1 ANAPC11 ANK1 ANKRD1 ANKRD24 ANKS1B APOBEC2 ARC ARPP21 ASB4 ASB5 ASIC1 ASIC2 ASTN2 ATOH1 ATP2A1 ATP2B2 B4GALNT4 BARHL1 BCAS1 BCL11B BEST3 BIN1 C10orf71 C1orf21 C4orf54 CACNA1B CACNB4 CACNG6 CALN1 CAP2 CASKIN1 CAST CAV3 CAVIN4 CCDC194 CCDC81 CCNB3 CDH15 CDH8 CDKN1C CELA3A CERS1 CFAP157 CFAP298 CFB CGB7 CHRND CHRNG CIMIP2A CKM CLCNKA CLCNKB CLDN1 CLEC12A CLNK CNOT10 COBL COL4A5 COX6A2 CSRP3 CTNND2 CYRIB CYTH2 DAB1 DCT DDIT4L DLK1 DLK2 DMRT2 DRC11 EIF4A2 ENO3 EYA1 EYA4 FAAP20 FAM169A FAT3 FAXC FBN3 FGF13 FGF18 FGF9 FGFR1 FGFR2 FHL2 FOSB FRMD4B GATA1 HAPLN4 HARS1 HCAR3 HCN1 HDAC6 HIPK4 HJV HNRNPH1 HSPB3 IL11 ILDR2 IQCK IQCN KANK4 KCNA4 KCNH6 KCNJ15 KCNQ5 KCP KHDRBS2 KLHL30 KLHL31 KLHL40 KLHL41 KLK7 KRT17 LDB3 LMO7 LMOD2 LMOD3 LPA LPAR2 LRRC2 LRRC30 MALRD1 MAP4 MDGA2 MEF2C MEGF10 MEX3B MPPED1 MTFR1L MYBPH MYF6 MYH3 MYH7 MYL1 MYL11 MYL2 MYL4 MYO15A MYO18B MYO7A MYOD1 MYOG MYOM1 MYOM3 MYOT MYOZ1 MYOZ2 NCAM1 NEB NMRK2 NPAS4 NRP2 NT5C3B NTF4 OBSCN OVCH1 OVCH2 PALLD PALM2AKAP2 PAX9 PCDH8 PCYT1B PDE4DIP PDLIM5 PEG10 PGA4 PHGDH PLEKHA5 PPP1R27 PRSS35 PTPRF PXDNL PYGO1 RAD51AP2 RAPSN RBFOX1 RBM23 RBM24 REEP2 RETREG1 RIF1 RIMS2 ROBO2 RTN1 RYR1 SERTM2 SGCE SIX1 SIX2 SLC22A17 SLC34A3 SLC38A4 SLC38A5 SLFNL1 SLITRK5 SLN SMPX SMYD1 SNCA SOAT2 SOHLH2 SORBS1 SRPK3 ST6GAL2 STAC3 STRC STYXL2 SYNPO2L TAS1R1 TBC1D4 TCAP TESMIN TFR2 TINF2 TIPARP TJAP1 TMEM74 TNFRSF13B TNK2 TNNC2 TNNI1 TNNI2 TNNT1 TNNT2 TNNT3 TP73 TPM1 TPM2 TPM3 TRDN TRIM54 TRIM58 TRIM72 TRMT9B TTN UCN2 UNC45B VASH2 VSNL1 ZFYVE27 ZNF318

Column: 41467_2022_31750_MOESM8_ESM.xlsx-Figure_4E-mTEChi
Genes (1242): A2ML1 AADACL2 AARD ABCA12 ABCA13 ABCA3 ABCA4 ABCB11 ABCC12 ABCC8 ACHE ACP7 ACTL10 ACTL8 ACVR1C ADAM17 ADAM22 ADAM23 ADAM8 ADAMDEC1 ADAMTS14 ADCY8 ADCYAP1 ADD2 ADGRE1 ADGRF1 ADGRF4 ADGRG5 ADGRG7 ADH7 ADM2 ADRB3 ADTRP AFAP1 AGXT AHCYL2 AIM2 AKR1B10 AKR1B15 AKT3 ALDH3A1 ALDH3B2 ALDH4A1 ALDOB ALOX12B ALOX15 ALPI ALPK2 ALPP ALX4 AMBP AMY1B AMY1C ANKRD35 ANKRD45 ANO9 ANXA13 ANXA8 ANXA8L1 AOC1 AP3B2 APOA1 APOA2 APOA4 APOBEC3A APOC3 AQP2 ARG1 ARHGAP22 ARHGAP32 ARHGAP35 ARHGAP40 ARHGAP9 ARL14 ARSH ART3 ASB9 ASGR2 ASIC2 ASPG ASPM ASTN1 ATG13 ATG9B ATP10B ATP12A ATP13A5 ATP1A4 ATP4A ATP4B ATP6V1C2 AVP B4GALNT1 B4GALT6 BAIAP2 BANP BCAN BCAS1 BCL2A1 BCL2L14 BEST4 BHLHE22 BHMT BICD1 BIRC5 BLACAT1 BLK BLNK BMP10 BNIP5 BNIPL BPI BPIFA1 BPIFB1 BPIFB2 BPIFC BRDT BRINP2 BRS3 BTG4 BUB1 BUB1B C12orf56 C18orf63 C1QL2 C1QTNF1 C1orf94 C20orf141 C20orf204 C22orf42 C2CD4A C3orf52 C4BPA C6orf15 C7orf57 C9 CA1 CA6 CACUL1 CADPS CALB1 CALCA CALCB CALHM6 CALML3 CALML5 CAPN13 CAPN14 CAPN8 CARD18 CARD9 CARTPT CASP14 CASQ1 CASR CASS4 CATSPERB CBARP CBLN2 CCDC120 CCDC150 CCDC60 CCDC73 CCK CCL11 CCL18 CCL20 CCL25 CCL27 CCL3L1 CCL4L2 CCL5 CCN3 CCNB3 CCNI2 CCR2 CCR6 CD207 CD300H CD300LB CD44 CD5L CD70 CD79A CD80 CD82 CDC20B CDC25C CDH11 CDH16 CDH3 CDH6 CDHR1 CDK18 CDKN2A CDKN2B CDX1 CDX2 CEACAM1 CEACAM20 CEACAM5 CEACAM6 CEACAM7 CELA2A CENPE CENPU CERS3 CFAP161 CFAP20DC CFAP52 CFAP95 CFP CHD5 CHEK1 CHEK2 CHIT1 CHN1 CHRDL2 CHRNA2 CHRNA6 CHRNB4 CHST1 CHST4 CHST6 CIBAR2 CIDEA CIDEC CIITA CIT CKMT1B CLCA1 CLCA2 CLCA4 CLDN14 CLDN16 CLDN18 CLDN7 CLEC12A CLEC1B CLEC4F CLEC4G CLEC4M CLEC7A CLEC9A CLPS CLSPN CLVS2 CNDP1 CNFN CNGB3 CNMD COL19A1 COL21A1 COL2A1 COL9A1 COLEC10 CORIN CPA5 CPAMD8 CPB1 CPN1 CPNE4 CPNE5 CPS1 CRCT1 CRNN CROCC2 CRTAM CRYBA4 CRYBG2 CSAG3 CSF2 CSF2RA CSF3 CSMD2 CSN1S1 CSN3 CST1 CST11 CST2 CST4 CST6 CSTA CSTB CTNNA3 CTRB1 CTSB CTSC CTSE CTSH CTSS CX3CR1 CXCL11 CXCL13 CXCL17 CXCL3 CXCL5 CXCL6 CXCL8 CXCR3 CYP11B1 CYP11B2 CYP17A1 CYP19A1 CYP24A1 CYP26A1 CYP2A6 CYP2C18 CYP2C9 CYP3A4 CYP4A11 CYP4F22 CYP4F3 CYP4F8 CYP4Z1 DAPP1 DAZL DCC DCD DDX4 DEFB103A DEFB4A DEFB4B DEPDC1 DGAT2 DHRS2 DHRS9 DKK4 DLGAP2 DLGAP5 DLK1 DLX2 DLX3 DLX4 DLX5 DLX6 DMKN DMRT1 DNAH11 DNAH12 DNAH3 DNAH5 DNAI2 DNAI3 DNAJB13 DNASE1L3 DNM1 DNM3 DNMT3L DOC2A DOCK10 DPEP1 DPPA5 DRD1 DRD5 DRGX DSC1 DSC2 DSCAM DSG3 DUOX2 DUOXA2 E2F7 ECM1 EDDM13 EFCAB8 EGF ELF5 ELFN2 EML5 EMX1 EN1 EN2 ENPP2 ENPP6 ENPP7 EPGN EPHA10 EPHA8 EPHX3 EPO ERC2 EREG ERICH3 ERP27 ESPL1 ESPN ESRP1 ESRRB ESX1 ETNPPL ETV7 EXOC3L4 EZH2 F5 F7 FA2H FABP1 FABP2 FABP6 FABP9 FAM151A FAM187A FAM25A FAM3D FAM76A FAM81A FAM81B FANCA FATE1 FBP2 FBXW10 FBXW10B FCAMR FCER2 FCGR3A FCGR3B FCN2 FCRL1 FCRL2 FCRL3 FCRL4 FCRL5 FCRLA FDCSP FER1L6 FETUB FEV FEZF1 FEZF2 FFAR1 FFAR3 FGD6 FGF1 FGF17 FGF19 FGF3 FGFBP1 FHAD1 FLG FOXA1 FOXA3 FOXD4L1 FOXE3 FREM3 FRMD1 FUT2 FUT6 FUT7 FXYD2 FXYD3 FYB1 GABBR2 GABPB1 GABRA3 GABRA4 GABRA5 GABRP GAL GAP43 GARIN1B GAST GATA3 GATA4 GATA6 GATM GBF1 GC GCG GCGR GCNT3 GCSAM GDF3 GFAP GFRA1 GGT1 GHRL GJA3 GJB2 GJB3 GJB4 GJB5 GKN1 GKN2 GLDN GLP1R GOLGA6A GOLGA6C GOLGA6L2 GOLGA6L22 GOLGA8F GP2 GPA33 GPC5 GPD2 GPHA2 GPR132 GPR15 GPR15LG GPR26 GPR55 GPR78 GRAMD1B GRHL1 GRHL3 GRIA3 GRIK4 GRM4 GSDMA GSTA2 GTF2IRD2 GUCA2A GUCA2B H1-8 HAL HAMP HAND1 HAPLN1 HCK HCN4 HDC HELLS HEPHL1 HES2 HES5 HHAT HHIPL2 HHLA2 HINT1 HKDC1 HLA-B HLA-DPA1 HLA-DQA1 HLA-DQB2 HMSD HNF1B HNF4A HNRNPF HOATZ HOPX HOXB13 HOXB8 HOXB9 HOXC10 HOXC11 HOXC12 HOXD10 HPD HS3ST6 HS6ST3 HSD17B13 HSD17B2 HSD3B2 HSFX3 HSFX4 HSPA12A HSPA4L HTR2B HTR3A IDO1 IDO2 IGF2BP1 IGFALS IGFL1 IKZF1 IKZF3 IL10 IL13 IL19 IL1RN IL21R IL27 IL2RA IL2RG IL36G IL36RN IL38 IL4I1 IL5 INPP1 INPP5J INS INSL5 INSM1 INSRR IQSEC1 IRX1 ISL2 ISLR2 ITGAD ITIH1 ITLN1 ITLN2 ITPR1 IVL IZUMO4 JCHAIN JUP KCNJ13 KCNJ18 KCNJ9 KCNK13 KCNK7 KCNK9 KCNN1 KCNS1 KCP KCTD19 KEL KHDC1L KHDC3L KIAA1210 KIAA1549L KIF18A KIF25 KIF6 KISS1 KLHDC7B KLK4 KLK5 KLK6 KLK7 KLRG2 KMO KNG1 KNL1 KRT1 KRT10 KRT16 KRT2 KRT20 KRT23 KRT24 KRT25 KRT27 KRT28 KRT3 KRT31 KRT33A KRT33B KRT35 KRT36 KRT37 KRT4 KRT6A KRT6B KRT6C KRT71 KRT72 KRT73 KRT75 KRT77 KRT78 KRT79 KRT80 KRT82 KRT83 KRT84 KRT85 KRTAP13-1 KRTAP13-2 KRTAP3-1 KRTDAP KYNU LALBA LAMB3 LAPTM5 LBX1 LCE1A LCE1B LCE1C LCE1F LCE2A LCE2B LCE2C LCE3D LCE3E LCN12 LCN2 LCP1 LEFTY1 LEFTY2 LEMD1 LEPROTL1 LGALS7B LGALS9B LGR5 LHFPL3 LHX1 LHX2 LHX5 LILRB1 LIPF LIPG LIPK LIPM LIPN LMAN1L LORICRIN LRFN2 LRP2 LRRC15 LRRC31 LRRC74A LSP1 LTB LY6D LYPD2 LYPD3 LYPD5 M1AP MAB21L4 MAGEA11 MAGEB4 MAL2 MALRD1 MAP7D3 MARCOL MAT1A MBD3L3 MBL2 MBNL2 MBP MCF2L MCHR1 MCIDAS MCM4 MELK MEP1A MEP1B MEPE MIA MIA2 MICAL2 MIOX MMP1 MMP12 MMP7 MMP9 MOGAT2 MS4A1 MS4A12 MS4A14 MS4A6E MSLN MSMB MSX2 MT1B MT4 MTCL1 MTNR1B MTPAP MTTP MUC13 MUC15 MUC16 MUC2 MUC22 MUC3A MUC5AC MUC5B MUC7 MUCL1 MUCL3 MYBPC1 MYBPC3 MYEOV MYH1 MYH2 MYH6 MYO18B MYO1G MYO6 MYRF N4BP2L2 NALF1 NAT2 NAV2 NBPF4 NCAN NCAPG NCCRP1 NCF1 NCF2 NCF4 NDRG4 NEBL NECTIN4 NEDD9 NEK2 NEURL3 NKX2-1 NLRP2 NLRP7 NMS NMUR2 NOS2 NOX1 NOXO1 NPB NPHS1 NPPB NPTX1 NPY NR0B1 NR1H4 NR2E1 NRXN1 NRXN2 NSG2 NT5DC4 NTRK2 NTS NTSR1 NUB1 NUF2 NWD2 NXPH2 NXT2 ODAM OLFM1 OLIG1 ONECUT3 OPALIN OPRPN OR2I1 OR51E1 ORM1 ORM2 OSTN OTOA OTOP2 OXTR P2RX2 PADI1 PADI3 PAGE4 PAH PALLD PAPPA2 PAQR3 PARP15 PARVG PATL2 PAX2 PAX6 PAX7 PAX8 PBK PCDH1 PCK1 PCSK2 PDE4B PDE6G PDGFRA PDIA2 PDILT PDYN PDZK1 PERM1 PGA3 PGC PGF PGLYRP2 PGLYRP3 PGLYRP4 PGM5 PHGR1 PHYHIP PI3 PIP PITX1 PIWIL1 PKD1L3 PKHD1 PKMYT1 PKP1 PLA2G2D PLA2G2F PLA2G3 PLA2G4D PLA2G4E PLAC1 PLCH2 PLCL1 PLEKHG1 PLEKHN1 PLEKHS1 PLPPR4 PMAIP1 PMEL PNMA3 PNOC POF1B POLQ POMC POPDC2 POU2AF1 POU2F3 PPBP PPFIA3 PRAME PRAP1 PRC1 PRDM7 PRG3 PRG4 PRIMA1 PRLH PRLR PRM1 PRM2 PRODH PROK1 PROM2 PRR18 PRR9 PRRG1 PRSS2 PRSS22 PRSS37 PRSS56 PRX PSAPL1 PSCA PTGS1 PTK2B PTPRF PTPRT PYDC1 PYY PZP RAB11FIP1 RAB42 RAET1G RAET1L RAPGEFL1 RASGEF1A RASGRF1 RCAN2 RECQL5 REG1A REG3A REG4 RELN REN RETNLB RFPL2 RFTN1 RFX4 RGS1 RGS6 RGS8 RHBG RHCG RHOV RLBP1 RMI2 RNASE7 RNF17 RNF223 RORA RORB ROS1 RPE65 RPH3A RPTN RRM2 RSPH3 RSPO4 RTKN2 RUNX3 RYK S100A14 S100A16 S100A2 S100A3 S100A7 S100A7A SAA2 SAA2-SAA4 SACK1A SACK1C SACK1E SACK1F SALL3 SAMD3 SBSN SCEL SCGB1A1 SCGB1D2 SCGB1D4 SCGB2A2 SCP2 SCTR SDR16C5 SDR9C7 SDS SEMG1 SEMG2 SEPTIN3 SEPTIN4 SERPINA1 SERPINA12 SERPINA4 SERPINA6 SERPINB12 SERPINB13 SERPINB2 SERPINB3 SERPINB4 SERPINB7 SFTPA1 SFTPA2 SFTPB SFTPC SFTPD SGK1 SGO2 SH3BP2 SH3TC1 SH3TC2 SHC4 SHH SI SIM1 SIM2 SLAMF7 SLC10A2 SLC10A6 SLC11A2 SLC12A1 SLC12A3 SLC13A3 SLC13A5 SLC17A8 SLC22A2 SLC25A31 SLC26A3 SLC26A9 SLC28A3 SLC30A10 SLC34A2 SLC39A2 SLC4A5 SLC5A1 SLC5A5 SLC5A6 SLC6A11 SLC6A15 SLC6A19 SLC6A2 SLC6A7 SLC7A10 SLC8A3 SLC9A2 SLC9A4 SLC9C2 SLITRK2 SLURP1 SLURP2 SMIM38 SMIM45 SMR3B SNCAIP SNX10 SNX11 SORD SOST SOX10 SOX21 SOX3 SP6 SPACA4 SPAG1 SPAG17 SPECC1 SPIB SPIC SPINK2 SPINK5 SPINK6 SPINK7 SPOCK2 SPRR1A SPRR1B SPRR2A SPRR2B SPRR2D SPRR2E SPRR2F SPRR2G SPRR3 SPRR4 SPRR5 SPTB SRCIN1 SRD5A2 SSTR2 SSUH2 STAC3 STAG3 STAR STOML3 STYXL2 SULT1C2 SULT2B1 SV2B SYCP2 SYNPR SYT1 SYTL2 TAC3 TAFA4 TARS3 TAT TBATA TBC1D24 TBC1D28 TBCD TBX20 TBX21 TBX4 TCHH TCHHL1 TCL1A TDRD9 TFAP2A TFAP2B TFAP2C TFF1 TG TGM3 TGM4 TGM5 TGM7 TIMD4 TJP1 TLE4 TLX1 TMEM163 TMEM170A TMEM184A TMEM217 TMEM233 TMEM235 TMEM239 TMEM265 TMEM40 TMEM45A TMEM52B TMPRSS11A TMPRSS11B TMPRSS11D TMPRSS11E TMPRSS11F TMPRSS13 TMPRSS2 TMPRSS4 TNC TNFAIP6 TNFAIP8 TNFRSF11A TNFRSF11B TNFRSF13C TNFRSF8 TNMD TNN TNP1 TRABD2A TRAF1 TREML1 TREML2 TRH TRIM15 TRIM16 TRIM29 TRIM31 TRIM50 TRIM67 TRIM71 TROAP TRPA1 TRPC5OS TRPV5 TSPAN8 TTC39B TTK TTLL6 TTR TUBA4A TUBAL3 TYRP1 UBD UBL4B UGT1A6 UGT1A8 UGT2A3 UGT2B11 UGT2B15 UGT2B17 UGT2B4 UGT2B7 ULBP1 UMOD UNC13B UNCX UPB1 UPK1B UPK2 URAD USP43 UTS2 VGLL1 VIL1 VOPP1 VSIG10L VSIG8 VWA5B1 WDFY4 WDR62 WDR72 WFDC5 WNT1 WNT10B WNT8B XCL2 XCR1 XDH XG XIRP1 XKR4 XKRX ZAP70 ZBTB32 ZCCHC12 ZFHX2 ZG16 ZNF541 ZNF750 ZNRD2 ZP2

Column: 41467_2022_31750_MOESM8_ESM.xlsx-Figure_4E-Unnamed_7
Genes (1220): A2ML1 AARD ABCA12 ABCA13 ABCA3 ABCA4 ABCB11 ABCC12 ABCC8 ACHE ACP7 ACTL8 ACVR1C ADAM17 ADAM22 ADAM23 ADAM8 ADAMDEC1 ADAMTS14 ADCY8 ADCYAP1 ADD2 ADGRE1 ADGRF1 ADGRF4 ADGRG5 ADGRG7 ADH7 ADM2 ADRB3 ADTRP AFAP1 AGXT AHCYL2 AIM2 AKR1B10 AKR1B15 ALDH3A1 ALDH3B2 ALDH4A1 ALDOB ALOX12B ALOX15 ALPI ALPK2 ALPP ALX4 AMBP AMY1B AMY1C ANKRD35 ANKRD45 ANO9 ANXA13 ANXA8 ANXA8L1 AOC1 AP3B2 APOA1 APOA2 APOA4 APOBEC3A APOC3 AQP2 ARG1 ARHGAP22 ARHGAP32 ARHGAP35 ARHGAP40 ARHGAP9 ARL14 ARSH ART3 ASB9 ASGR2 ASIC2 ASPG ASPM ASTN1 ATG13 ATG9B ATP10B ATP12A ATP13A5 ATP1A4 ATP4A ATP4B ATP6V1C2 AVP B4GALNT1 B4GALT6 BAIAP2 BANP BCAN BCAS1 BCL2A1 BCL2L14 BEST4 BHLHE22 BHMT BICD1 BIRC5 BLACAT1 BLK BLNK BMP10 BNIP5 BNIPL BPI BPIFA1 BPIFB1 BPIFB2 BPIFC BRDT BRINP2 BRS3 BTG4 BUB1 BUB1B C12orf56 C18orf63 C1QL2 C1QTNF1 C1orf94 C20orf141 C20orf204 C22orf42 C2CD4A C4BPA C6orf15 C7orf57 C8orf90 C9 CA1 CA6 CACUL1 CADPS CALB1 CALCA CALCB CALHM6 CALML3 CALML5 CAPN13 CAPN14 CAPN8 CARD18 CARD9 CARTPT CASP14 CASQ1 CASR CASS4 CBARP CBLN2 CCDC120 CCDC150 CCDC60 CCDC73 CCK CCL11 CCL20 CCL25 CCL27 CCL4L2 CCL5 CCN3 CCNB3 CCNI2 CCR2 CCR6 CD207 CD300H CD300LB CD44 CD5L CD70 CD79A CD80 CD82 CDC20B CDC25C CDH11 CDH16 CDH3 CDH6 CDHR1 CDK18 CDKN2A CDKN2B CDX1 CDX2 CEACAM1 CEACAM20 CEACAM5 CEACAM6 CEACAM7 CELA2A CENPE CENPU CERS3 CFAP161 CFAP20DC CFAP52 CFAP95 CFP CHD5 CHEK1 CHEK2 CHIT1 CHN1 CHRDL2 CHRNA2 CHRNA6 CHRNB4 CHST1 CHST4 CHST6 CIBAR2 CIDEA CIDEC CIITA CIT CKMT1B CLCA1 CLCA2 CLCA4 CLDN14 CLDN16 CLDN18 CLDN7 CLEC12A CLEC1B CLEC4F CLEC4G CLEC4M CLEC7A CLEC9A CLPS CLSPN CLVS2 CNDP1 CNFN CNGB3 CNMD COL19A1 COL21A1 COL2A1 COL9A1 COLEC10 CORIN CPA5 CPAMD8 CPB1 CPN1 CPNE4 CPNE5 CPS1 CRCT1 CRNN CROCC2 CRTAM CRYBA4 CRYBG2 CSAG3 CSF2 CSF2RA CSF3 CSMD2 CSN1S1 CSN3 CST1 CST11 CST2 CST4 CST6 CSTA CSTB CTNNA3 CTRB1 CTSB CTSC CTSE CTSH CTSS CX3CR1 CXCL11 CXCL13 CXCL17 CXCL3 CXCL5 CXCL6 CXCL8 CXCR3 CYP11B1 CYP11B2 CYP17A1 CYP19A1 CYP24A1 CYP26A1 CYP2A6 CYP2C18 CYP2C9 CYP3A4 CYP4A11 CYP4F22 CYP4F3 CYP4F8 CYP4Z1 DAPP1 DAZL DCC DCD DDX4 DEFB103A DEFB4A DEPDC1 DGAT2 DHRS2 DHRS9 DKK4 DLGAP2 DLGAP5 DLK1 DLX2 DLX3 DLX4 DLX5 DLX6 DMKN DMRT1 DNAH11 DNAH12 DNAH3 DNAH5 DNAI2 DNAI3 DNAJB13 DNASE1L3 DNM1 DNM3 DNMT3L DOC2A DOCK10 DPEP1 DPPA5 DRD1 DRD5 DRGX DSC1 DSC2 DSCAM DSG3 DUOX2 DUOXA2 E2F7 ECM1 EDDM13 EFCAB8 EGF ELF5 ELFN2 EML5 EMX1 EN1 EN2 ENPP2 ENPP6 ENPP7 EPGN EPHA10 EPHA8 EPHX3 EPO ERC2 EREG ERICH3 ERP27 ESPL1 ESPN ESRP1 ESRRB ESX1 ETNPPL ETV7 EXOC3L4 EZH2 F5 F7 FA2H FABP1 FABP2 FABP6 FABP9 FAM151A FAM187A FAM25A FAM3D FAM76A FAM81A FAM81B FANCA FATE1 FBP2 FBXW10 FBXW10B FCAMR FCER2 FCGR3A FCGR3B FCN2 FCRL1 FCRL2 FCRL3 FCRL4 FCRL5 FCRLA FDCSP FER1L6 FETUB FEV FEZF1 FEZF2 FFAR1 FFAR3 FGD6 FGF1 FGF17 FGF19 FGF3 FGFBP1 FHAD1 FLG FOXA1 FOXA3 FOXD4L1 FOXE3 FREM3 FRMD1 FUT2 FUT6 FUT7 FXYD2 FXYD3 FYB1 GABBR2 GABPB1 GABRA3 GABRA4 GABRA5 GABRP GAL GAP43 GARIN1B GAST GATA3 GATA6 GATM GBF1 GC GCG GCGR GCNT3 GCSAM GDF3 GFAP GFRA1 GGT1 GHRL GJA3 GJB2 GJB3 GJB4 GJB5 GKN1 GKN2 GLDN GLP1R GOLGA6A GOLGA6C GOLGA6L2 GOLGA6L22 GP2 GPA33 GPC5 GPD2 GPHA2 GPR132 GPR15 GPR15LG GPR26 GPR55 GPR78 GRAMD1B GRHL1 GRHL3 GRIA3 GRIK4 GRM4 GSDMA GSTA2 GTF2IRD2 GUCA2A GUCA2B H1-8 HAL HAMP HAND1 HAPLN1 HCK HCN4 HDC HELLS HEPHL1 HES2 HES5 HHAT HHIPL2 HHLA2 HINT1 HKDC1 HLA-DPA1 HMSD HNF4A HNRNPF HOATZ HOPX HOXB13 HOXB8 HOXB9 HOXC10 HOXC11 HOXC12 HOXD10 HPD HS6ST3 HSD17B13 HSD17B2 HSD3B2 HSFX3 HSFX4 HSPA12A HSPA4L HTR2B HTR3A IDO1 IDO2 IGF2BP1 IGFALS IGFL1 IKZF1 IKZF3 IL10 IL13 IL19 IL1RN IL21R IL27 IL2RA IL2RG IL36G IL36RN IL38 IL4I1 IL5 INPP1 INPP5J INS INSL5 INSM1 INSRR IQSEC1 IRX1 ISL2 ISLR2 ITGAD ITIH1 ITLN1 ITLN2 ITPR1 IVL IZUMO4 JCHAIN JUP KCNJ13 KCNJ18 KCNJ9 KCNK13 KCNK7 KCNK9 KCNN1 KCNS1 KCP KCTD19 KEL KHDC1L KHDC3L KIAA1210 KIAA1549L KIF18A KIF25 KIF6 KISS1 KLHDC7B KLK4 KLK5 KLK6 KLK7 KLRG2 KMO KNG1 KNL1 KRT1 KRT10 KRT16 KRT2 KRT20 KRT23 KRT24 KRT25 KRT27 KRT28 KRT3 KRT31 KRT33A KRT33B KRT35 KRT36 KRT37 KRT4 KRT6A KRT6B KRT6C KRT71 KRT72 KRT73 KRT75 KRT77 KRT78 KRT79 KRT80 KRT82 KRT83 KRT84 KRT85 KRTAP13-1 KRTAP13-2 KRTAP3-1 KRTDAP KYNU LALBA LAMB3 LAPTM5 LBX1 LCE1A LCE1B LCE1C LCE1F LCE2A LCE2B LCE2C LCE3D LCE3E LCN12 LCN2 LCP1 LEFTY1 LEFTY2 LEMD1 LEPROTL1 LGALS9B LGR5 LHFPL3 LHX2 LHX5 LIPF LIPG LIPK LIPM LIPN LMAN1L LOC400499 LORICRIN LRFN2 LRP2 LRRC15 LRRC31 LRRC74A LTB LY6D LYPD2 LYPD3 LYPD5 M1AP MAB21L4 MAGEA11 MAGEB4 MAL2 MALRD1 MAP7D3 MARCOL MAT1A MBD3L3 MBL2 MBNL2 MBP MCF2L MCHR1 MCIDAS MCM4 MELK MEP1A MEP1B MEPE MIA MIA2 MICAL2 MIOX MMP1 MMP12 MMP7 MMP9 MOGAT2 MS4A1 MS4A12 MS4A14 MS4A6E MSLN MSMB MSX2 MT1B MT4 MTCL1 MTNR1B MTPAP MTTP MUC13 MUC15 MUC16 MUC22 MUC3A MUC5AC MUC5B MUC7 MUCL1 MUCL3 MYBPC1 MYBPC3 MYEOV MYH1 MYH2 MYH6 MYO18B MYO1G MYO6 MYRF N4BP2L2 NALF1 NAT2 NAV2 NBPF4 NCAN NCAPG NCCRP1 NCF1 NCF2 NCF4 NDRG4 NEBL NECTIN4 NEDD9 NEK2 NEURL3 NKX2-1 NLRP2 NMS NMUR2 NOS2 NOX1 NOXO1 NPB NPHS1 NPPB NPTX1 NPY NR0B1 NR1H4 NR2E1 NRXN1 NRXN2 NSG2 NT5DC4 NTRK2 NTS NTSR1 NUB1 NUF2 NWD2 NXPH2 NXT2 ODAM OLFM1 OLIG1 ONECUT3 OPALIN OPRPN OR2I1 OR51E1 ORM1 ORM2 OSTN OTOA OTOP2 OXTR P2RX2 PADI1 PADI3 PAGE4 PAH PALLD PAPPA2 PAQR3 PARP15 PARVG PATL2 PAX2 PAX6 PAX7 PAX8 PBK PCDH1 PCK1 PCSK2 PDE4B PDE6G PDGFRA PDIA2 PDILT PDYN PDZK1 PERM1 PGA3 PGC PGF PGLYRP2 PGLYRP3 PGLYRP4 PGM5 PHGR1 PHYHIP PI3 PIP PITX1 PKD1L3 PKHD1 PKMYT1 PKP1 PLA2G2D PLA2G2F PLA2G3 PLA2G4D PLA2G4E PLAC1 PLCH2 PLCL1 PLEKHG1 PLEKHN1 PLEKHS1 PLPPR4 PMAIP1 PMEL PNMA3 PNOC POF1B POLQ POMC POPDC2 POU2AF1 POU2F3 PPBP PPFIA3 PRAME PRAP1 PRC1 PRDM7 PRG3 PRG4 PRIMA1 PRLH PRLR PRM1 PRM2 PRODH PROK1 PROM2 PRR18 PRR9 PRRG1 PRSS22 PRSS37 PRSS56 PRX PSAPL1 PSCA PTGS1 PTK2B PTPRF PTPRT PYDC1 PYY PZP RAB11FIP1 RAB42 RAET1G RAET1L RAPGEFL1 RASGEF1A RASGRF1 RCAN2 RECQL5 REG1A REG3A REG4 RELN REN RETNLB RFPL2 RFTN1 RFX4 RGS1 RGS6 RGS8 RHBG RHCG RHOV RLBP1 RMI2 RNASE7 RNF17 RNF223 RORA RORB ROS1 RPE65 RPH3A RPTN RRM2 RSPH3 RSPO4 RTKN2 RUNX3 RYK S100A14 S100A16 S100A2 S100A3 S100A7 S100A7A SAA2 SAA2-SAA4 SACK1A SACK1C SACK1E SACK1F SALL3 SAMD3 SBSN SCEL SCGB1A1 SCGB1D2 SCGB1D4 SCGB2A2 SCP2 SCTR SDR16C5 SDR9C7 SDS SEMG1 SEMG2 SEPTIN3 SEPTIN4 SERPINA1 SERPINA12 SERPINA4 SERPINA6 SERPINB12 SERPINB13 SERPINB2 SERPINB3 SERPINB4 SERPINB7 SFTPA1 SFTPA2 SFTPB SFTPC SFTPD SGK1 SGO2 SH3BP2 SH3TC1 SH3TC2 SHC4 SHH SI SIM1 SIM2 SLAMF7 SLC10A2 SLC10A6 SLC11A2 SLC12A1 SLC12A3 SLC13A3 SLC13A5 SLC17A8 SLC22A2 SLC25A31 SLC26A3 SLC26A9 SLC28A3 SLC30A10 SLC34A2 SLC39A2 SLC4A5 SLC5A1 SLC5A5 SLC5A6 SLC6A11 SLC6A15 SLC6A19 SLC6A2 SLC6A7 SLC7A10 SLC8A3 SLC9A2 SLC9A4 SLC9C2 SLITRK2 SLURP1 SLURP2 SMIM38 SMIM45 SMR3B SNCAIP SNX10 SNX11 SORD SOST SOX10 SOX21 SOX3 SP6 SPACA4 SPAG1 SPAG17 SPECC1 SPIB SPIC SPINK2 SPINK5 SPINK6 SPINK7 SPOCK2 SPRR1A SPRR1B SPRR2A SPRR2B SPRR2D SPRR2E SPRR2F SPRR2G SPRR3 SPRR4 SPRR5 SPTB SRCIN1 SRD5A2 SSTR2 SSUH2 STAC3 STAG3 STAR STOML3 STYXL2 SULT1C2 SULT2B1 SV2B SYCP2 SYNPR SYT1 SYTL2 TAC3 TAFA4 TARS3 TAT TBATA TBC1D24 TBC1D28 TBCD TBX20 TBX21 TBX4 TCHH TCHHL1 TCL1A TDRD9 TFAP2A TFAP2B TFAP2C TFF1 TG TGM3 TGM4 TGM5 TGM7 TIMD4 TJP1 TLE4 TLX1 TMEM163 TMEM170A TMEM184A TMEM217 TMEM233 TMEM235 TMEM239 TMEM265 TMEM40 TMEM45A TMEM52B TMPRSS11A TMPRSS11B TMPRSS11D TMPRSS11E TMPRSS11F TMPRSS13 TMPRSS2 TMPRSS4 TNC TNFAIP6 TNFAIP8 TNFRSF11A TNFRSF11B TNFRSF13C TNFRSF8 TNMD TNN TNP1 TRABD2A TRAF1 TREML1 TREML2 TRH TRIM15 TRIM16 TRIM29 TRIM50 TRIM67 TRIM71 TROAP TRPA1 TRPC5OS TRPV5 TSPAN8 TTC39B TTK TTLL6 TTR TUBA4A TUBAL3 TYRP1 UBD UBL4B UGT1A6 UGT1A8 UGT2A3 UGT2B11 UGT2B15 UGT2B17 UGT2B4 UGT2B7 ULBP1 UMOD UNC13B UNCX UPB1 UPK1B UPK2 URAD USP43 UTS2 VGLL1 VIL1 VOPP1 VSIG10L VSIG8 VWA5B1 WDFY4 WDR62 WDR72 WFDC5 WNT1 WNT10B WNT8B XCL2 XCR1 XDH XG XIRP1 XKR4 XKRX ZAP70 ZBTB32 ZCCHC12 ZFHX2 ZG16 ZNF541 ZNF750 ZNRD2 ZP2

Column: 41467_2022_31750_MOESM8_ESM.xlsx-Figure_5E-TF
Genes (48): BRDT CELF6 CPEB2 CTNNBL1 DPPA5 EFTUD2 EIF4A3 ENOX1 ESRP1 FAM50A FRA10AC1 G3BP2 HNRNPA3 HNRNPF HNRNPH1 HNRNPU HNRNPUL1 KHDRBS2 LARP6 MBNL1 MBNL2 MBNL3 PCBP2 PRPF3 PTBP3 QKI RBFOX1 RBFOX2 RBM22 RBM24 RBM5 RBMS3 SAMD4A SFSWAP SNRNP70 SNRPA1 SNRPN SRP54 SRPK2 SRPK3 SRSF2 SRSF3 SRSF5 SRSF7 SYNJ2 TARDBP TIA1 TXNL4A

Column: 41467_2022_31750_MOESM8_ESM.xlsx-Figure_6D-external_gene_name; 41467_2022_31750_MOESM7_ESM.xlsx-ERE-init_chim_transcription-external_gene_name
Caption: measure transcription initiated by EREs70 and detected 61 ERE-initiated chimeric transcription events (Supplementary Data **4)**  Supplementary Dataset 4
Genes (27): BAZ2B COX6C CSAD DOCK1 EPCAM ERVK3-1 IL34 INTS12 LRRC61 MMRN2 MST1R MYO3B NXN OGDH RIMKLB SH3BGRL2 SLC25A21 SLC6A9 SOD2 SPRTN ST7L STOX2 SUGT1 WWOX ZNF141 ZNF778 ZSCAN31

Column: 41467_2022_31750_MOESM8_ESM.xlsx-Supplemental_Figure_4-Transcription_Factor
Genes (23): ASCL2 E2F3 ELF1 ELK1 ELK4 KLF1 KLF14 KLF5 KLF6 KLF9 LHX3 MAZ NANOG NF1 NFKB1 NFKB2 NRF1 PRDM10 SP1 SP2 SP5 TAL1 THAP11
